Paper: PMC10772457 (part 13 of 14)
Source: Rummagene, which extracts columns of genes from supplementary tables. Genes are given as human symbols even where the study used another organism, and not in the table's order.

Column: mmc5.xlsx-Feuil1-Unnamed_0
Caption: classical monocytes (cluster 5). We observed 984 differentially expressed genes (Figures 4E and S4D; **Table S4**)  Table S4. Differentially expressed genes lists in SAVI dataset (in cluster 17 vs. cluster 5), related to Figure 4
Genes (900): ABCA1, ABCG1, ABR, ABRACL, ACOX3, ACSL1, ACSL3, ACTB, ACTG1, ADAM17, ADAP1, ADGRE5, ADM, ADPRH, ADRB2, AFF1, AFF4, AGRN, AHR, AKAP13, ALAS1, ALCAM, ALDH2, ANKRD10, ANKRD11, ANKRD28, ANKRD33B, ANXA1, ANXA2R, ANXA5, AP1G1, AP1S2, AP5B1, APLP2, APOBEC3A, APOBR, APOL2, APOL6, AQP9, ARAP2, AREG, ARFGAP3, ARHGAP11A, ARHGAP26, ARHGDIB, ARID4B, ARID5A, ARIH1, ARL5B, ARL6IP1, ARL8B, ARPC1B, ATF3, ATF5, ATP11B, ATP1B1, ATP2B1, ATP2C1, ATP5F1D, ATP5F1E, ATP5MC2, ATP5ME, ATP5MG, ATP5MJ, ATP6V0E1, ATP6V1B2, ATP6V1G1, AZIN1, B2M, B3GNT2, B3GNT5, B4GALT5, BACH1, BCL10, BCL2A1, BCL2L11, BEX3, BHLHE40, BID, BOD1L1, BRAF, BRCA2, BTAF1, BTF3, BTG1, BTG2, BTG3, BZW1, C11orf71, C12orf57, C12orf75, C1orf56, C21orf91, CACNA1A, CALHM6, CALM1, CALM2, CAMK2D, CAP1, CAST, CBX6, CCDC117, CCDC12, CCDC71L, CCL19, CCL2, CCL3, CCL3L1, CCL4, CCL4L2, CCL5, CCL8, CCNK, CCNL1, CD109, CD14, CD163, CD164, CD2AP, CD38, CD3D, CD3E, CD44, CD47, CD52, CD55, CD68, CD69, CD83, CDADC1, CDC42, CDC42EP3, CDC42SE2, CDK14, CDK16, CDKN1A, CDKN2A, CDKN2B, CDKN2D, CEBPD, CERS6, CERT1, CFL1, CFLAR, CGAS, CH25H, CHD1, CHD2, CHMP5, CHP1, CHST11, CITED2, CKLF, CLEC2B, CLEC7A, CLN3, CMIP, CMPK2, CNBP, COMMD6, COQ7, CORO1A, COX19, COX4I1, COX5B, COX6B1, COX7A2, COX7C, COXFA4L3, CPEB2, CPVL, CREB5, CREM, CSF3R, CSNK1A1, CSRNP1, CTSL, CTSS, CWC25, CXCL10, CXCL11, CXCL2, CXCL8, CXCR4, CYBA, CYCS, CYLD, CYP1B1, CYRIA, CYTH4, DAP, DBF4, DBNL, DCP1A, DCP2, DDT, DDX3X, DDX3Y, DDX60, DDX60L, DEFB1, DENND1B, DENND4A, DENND5A, DHX58, DIPK2A, DMTF1, DNAAF1, DNAJA1, DNAJB4, DNAJB6, DNTTIP2, DOCK4, DRAM1, DSE, DUSP2, DUSP6, DYNC1H1, DYNLL1, EAF1, EBLN2, EEF1D, EEF1G, EGR2, EGR3, EHD4, EID2, EIF1, EIF1B, EIF2AK2, EIF3A, EIF3E, EIF4A1, EIF5, ELF1, ELL2, ELOB, EMD, EMILIN2, EMP1, EMP3, ENDOD1, ENPP2, ERAP2, EREG, ESYT2, ETF1, ETV3, ETV6, EXT1, EZH2, FAM133B, FAM8A1, FBXO34, FCER1G, FDX1, FEM1C, FFAR2, FKBP1A, FNBP4, FNDC3A, FNIP2, FOS, FOXN3, FTL, FUT4, FXYD5, FYB1, FZD1, G0S2, GAB2, GABARAP, GABARAPL1, GADD45B, GAK, GALNT3, GAPDH, GAS7, GBP1, GBP2, GBP4, GBP5, GBP7, GCH1, GIMAP4, GIMAP7, GLUL, GMFG, GNA13, GNAQ, GNAS, GNB4, GNG11, GNS, GOLGA4, GP1BB, GPBP1, GSTP1, GTPBP1, GTPBP4, GXYLT2, H2AC6, H3-3A, H3-3B, HBG2, HCLS1, HECA, HELZ2, HERC5, HES4, HIF1A, HINT1, HIVEP2, HLA-A, HLA-B, HLA-C, HLA-DPA1, HLA-DQB1, HLA-DRA, HLA-DRB1, HLA-DRB5, HLA-E, HLA-F, HLX, HMGB1, HMGB2, HNRNPA1, HNRNPA2B1, HNRNPA3, HNRNPC, HNRNPLL, HNRNPU, HSP90AA1, ICAM1, ID2, IDI1, IDO1, IER2, IFFO2, IFI30, IFI44, IFIH1, IFIT1, IFIT2, IFIT3, IFIT5, IFNA1, IFNA14, IFNA2, IFNA8, IFNB1, IFNE, IFRD1, IFT56, IL10RA, IL12A, IL15, IL15RA, IL18RAP, IL1B, IL1R1, IL1RAP, IL1RN, IL27, IL32, IL4I1, IL6, IL6ST, IMP3, INHBA, INSIG1, IQSEC1, IRAK1, IRAK2, IRF1, IRF2BP2, IRF8, IRS2, ISG15, ISG20, ITGAX, ITGB8, ITPRID2, ITPRIPL2, JAG1, JARID2, JMJD1C, JOSD1, JUND, KDM5B, KDM6A, KDM6B, KLF4, KLF6, KLF9, KMT2C, KPNB1, KRR1, LACTB, LAMTOR4, LAP3, LCP2, LDLR, LDLRAD4, LEPROT, LGALS1, LGALS2, LGALS3, LGALS3BP, LHFPL2, LILRB1, LILRB2, LILRB4, LIMD2, LONRF1, LPIN2, LRRC25, LRRC4, LRRFIP2, LSM6, LSP1, LST1, LTB, LY6E, LYZ, MACF1, MAFF, MAML3, MAN1A1, MAP1LC3A, MAP3K2, MAP3K8, MAP4K4, MAPK1IP1L, MAPK6, MAPKAPK2, MAPRE2, MARCKS, MASTL, MAT2A, MBNL1, MDM2, MECP2, MED13, MED13L, MEF2C, MGST3, MIA3, MITF, MNDA, MPP1, MRPS34, MS4A6A, MT-ATP8, MT-CO1, MT-CO3, MT-CYB, MT-ND1, MT-ND3, MT-ND4L, MT1X, MT2A, MTAP, MTCH1, MX1, MXD1, MYDGF, MYL12A, MYL6, MYLIP, MYO1E, MYO1G, N4BP1, NABP1, NAMPT, NANS, NCF2, NCOA7, NCOR2, NCS1, NDUFA11, NDUFB1, NECTIN2, NEDD1, NEDD4L, NEMP1, NEU4, NEURL3, NEXN, NFAT5, NFE2, NFIL3, NFKB1, NFKB2, NFKBIA, NFKBIZ, NINJ1, NIPBL, NLRP3, NOCT, NOP10, NOSIP, NPC1, NPIPB5, NR3C1, NR4A2, NR4A3, NRIP1, NRP2, OAS2, OAS3, OASL, OAZ1, OSER1, OST4, OTUD1, OTUD4, OXSR1, P2RX4, PABPC4, PAG1, PARP14, PATL1, PDE4A, PDE4B, PELI1, PF4, PFDN5, PFKFB3, PFN1, PGAP1, PHACTR1, PHACTR4, PHLDA1, PIGA, PIK3AP1, PILRB, PIM3, PKM, PLA1A, PLAC8, PLAUR, PLCG2, PLEK, PLEKHF2, PLEKHG2, PLEKHM2, PLK3, PMAIP1, PML, PNPLA8, PNPT1, PNRC1, PNRC2, POLR1F, POLR2K, POLR2L, PPBP, PPP1R15A, PPP1R15B, PPP2R2D, PPP3CA, PPP4R2, PRDM1, PRDM8, PRKAG2, PRRC2C, PRXL2C, PSMA3, PSMD12, PSTPIP2, PTGER4, PTGES3, PTGS2, PTMA, PTPN1, PTS, PTX3, PURB, PYCARD, QKI, RAB12, RAB20, RAB21, RAB5A, RAB8A, RAB8B, RABAC1, RABGAP1L, RABGEF1, RAC1, RACK1, RAF1, RALGAPA2, RAPGEF1, RAPGEF2, RASGEF1B, RASGRP3, RB1CC1, RBBP6, RBM23, RBM39, RBM7, RBMS2, RBPJ, REL, REV3L, RGCC, RGS1, RHOB, RHOG, RHOU, RIGI, RILPL2, RIN2, RIPK1, RIPK2, RLF, RLIM, RNASEK, RNF13, RNF149, RNF181, RNF19A, RNF19B, RNF213, ROCK1, ROMO1, RPL10, RPL10A, RPL11, RPL12, RPL13, RPL13A, RPL14, RPL15, RPL17, RPL18, RPL18A, RPL19, RPL21, RPL22, RPL23A, RPL26, RPL27, RPL27A, RPL28, RPL29, RPL3, RPL31, RPL32, RPL34, RPL35, RPL35A, RPL36, RPL36A, RPL37A, RPL38, RPL39, RPL4, RPL41, RPL5, RPL6, RPL7, RPL8, RPL9, RPLP0, RPLP1, RPLP2, RPS10, RPS12, RPS13, RPS14, RPS15, RPS15A, RPS17, RPS18, RPS19, RPS2, RPS20, RPS23, RPS24, RPS25, RPS26, RPS27, RPS27A, RPS28, RPS29, RPS3, RPS3A, RPS4X, RPS4Y1, RPS5, RPS6, RPS7, RPS8, RPS9, RPSA, RRAGC, RRBP1, RSAD2, RSRP1, RTCB, RTN3, RUFY3, RUNX3, RYBP, S100A10, S100A11, S100A12, S100A4, S100A6, S100A8, S100A9, SAMD4B, SAMD9, SAMD9L, SAR1A, SAT1, SAV1, SCARB2, SEC61G, SELENOH, SELENOK, SELL, SERF2, SERPINB9, SFT2D2, SGMS1, SGMS2, SGTB, SH3BGRL3, SH3RF1, SHFL, SHISA5, SIAH2, SLAMF7, SLC11A1, SLC1A3, SLC25A28, SLC25A37, SLC25A6, SLC26A11, SLC38A2, SLC39A8, SLC71A1, SLC7A5, SLC9A8, SLCO3A1, SMARCA5, SMCHD1, SMG1, SMU1, SNF8, SNRPD2, SNRPE, SNX3, SNX9, SOCS1, SOD2, SP100, SPAG9, SPATA13, SPI1, SPPL2A, SPRY2, SRC, SRGAP2, SRGN, SRRM1, SRRM2, SSH2, ST8SIA4, STX11, SUCO, SUMO2, SYNE3, SYNGR2, TAF10, TAGAP, TAP1, TAPBP, TBK1, TCF25, TCF7L2, TCN2, TCOF1, TDRD7, TENT4A, TENT4B, TENT5A, TET2, TGFB1, TGIF1, THAP2, TICAM1, TIPARP, TMA7, TMED5, TMEM205, TMEM219, TMSB10, TMSB4X, TMX4, TNF, TNFAIP3, TNFAIP8, TNFRSF10B, TNFRSF21, TNFSF10, TNFSF8, TNIP1, TNIP3, TOB1, TOMM7, TOP1, TP53BP2, TP53INP2, TPM3, TPM4, TPT1, TRAF1, TRAF3IP2, TRAPPC10, TRAPPC5, TREM1, TRIB2, TRIM25, TRIM26, TRIM38, TRIM56, TRIM8, TRMT44, TRPS1, TSC22D2, TSPO, TSPOAP1, TTC39C, TXN, TXNDC11, TXNIP, TYMP, TYROBP, UBA52, UBC, UBE2H, UBE2Z, UBL5, UBN2, UBR5, UGP2, UQCR10, UQCR11, UQCRB, UQCRC1, USP12, USP15, USP16, USP18, USP9X, USP9Y, VAMP2, VAMP8, VCAN, VCPIP1, VEGFA, VIM, WARS1, WDFY1, WDFY2, WDR1, WDR26, WHAMM, XAF1, XBP1, XRN1, YBX3, YME1L1, YPEL5, YTHDC1, ZBP1, ZBTB43, ZC3HAV1, ZCCHC2, ZEB2, ZFAND2A, ZFC3H1, ZFHX3, ZFP36, ZFP36L1, ZFP36L2, ZFY, ZNF124, ZNF267, ZNF276, ZNF281, ZNF503, ZNF684, ZNFX1, ZNRF2

Column: mmc3.xlsx-IFNdataset_36hvs0h-36h_vs_0h
Caption: found to be activated in PBMCs treated with IFN-β for 36 h (Figure 2F; **Table S2**)  Table S2. Differentially expressed genes lists in IFN dataset (36 h vs. 0 h in main populations), related to Figure 2
Genes (848): ABRACL, ABRAXAS1, ACAP2, ACIN1, ADAR, ADD3, ADPGK, ADSS2, AFF1, AIDA, AIM2, AIMP1, ALKBH7, ALOX5AP, ANKFY1, ANKIB1, ANKRD12, ANXA1, ANXA2, ANXA5, APOBEC3A, APOL1, APOL2, APOL3, APOL6, ARAP2, ARF1, ARHGAP25, ARHGDIA, ARHGEF3, ARID4B, ARID5B, ARL4C, ARLN, ARPC2, ARPC3, ARPC4, ARPC5, ATF4, ATG3, ATOX1, ATP10A, ATP5F1C, ATP5MK, ATP6V0B, ATP6V0C, ATP6V0E1, ATP6V1H, AURKAIP1, AZI2, B2M, BAG1, BANF1, BAZ1A, BBX, BCL2A1, BCL2L14, BDP1, BIRC3, BLOC1S1, BRCA2, BRD2, BRD7, BRI3, BST2, BTN3A2, BTN3A3, BUD31, C11orf58, C12orf57, C1GALT1, C21orf91, C6orf62, CALCOCO2, CALHM6, CALR, CAND1, CANX, CAPN2, CAPZA1, CARD16, CASP1, CASP4, CAST, CBR1, CCDC146, CCDC66, CCDC85B, CCL19, CCL2, CCL4, CCL8, CCND3, CCNL1, CCR7, CCT5, CD164, CD2, CD247, CD2AP, CD37, CD38, CD4, CD47, CD48, CD53, CD59, CD63, CD68, CD69, CD74, CD83, CDC26, CDC73, CEBPZ, CFL1, CFLAR, CHCHD2, CHD1, CHD2, CHMP5, CHORDC1, CHST12, CHURC1, CIAO2B, CIRSR, CLDND1, CLEC2B, CLEC2D, CLIC1, CLTA, CMPK2, CMTR1, CNBP, CNDP2, CNP, COA6, COMMD6, COPE, COPS5, COX14, COX16, COX17, COX4I1, COX5A, COX5B, COX6A1, COX7B, COXFA4L3, CREBRF, CREM, CSTB, CTSB, CTSD, CTSL, CTSS, CTSZ, CXCL10, CXCL11, CXCL8, CXCL9, CYCS, CYP51A1, CYTH1, CYTIP, DAPP1, DAZAP2, DBI, DCK, DDHD1, DDIT3, DDX18, DDX21, DDX24, DDX39A, DDX3X, DDX5, DDX60, DDX60L, DEGS1, DEK, DERL1, DGLUCY, DHX36, DHX58, DNAJA1, DNAJB14, DNAJB6, DNAJC7, DNMT1, DRAP1, DTX3L, DYNC1I2, DYNLRB1, DYNLT1, ECE1, EEF1A1, EEF1B2, EEF1D, EEF1G, EEF2, EHD4, EIF1AY, EIF2AK2, EIF2S3, EIF3E, EIF3F, EIF3K, EIF3L, EIF4A1, EIF4A2, EIF4B, EIF4E3, EIF4G1, EIF4G2, EIF5, EIF5A, EIF5B, ELF1, ELK4, EMB, EMC7, EMP3, ENSA, ENY2, EPC1, EPSTI1, ERAP2, ERGIC2, ERH, ERP29, ERP44, ETV6, ETV7, EVL, EWSR1, EZR, FABP5, FAS, FBL, FBLN5, FBXO6, FCER1G, FCHSD2, FDFT1, FKBP11, FKBP5, FMR1, FNBP4, FNDC3A, FTH1, FUS, FXYD5, FYB1, FYTTD1, GADD45B, GADD45GIP1, GALM, GBP1, GBP2, GBP3, GBP4, GBP5, GCC2, GCH1, GIMAP1, GIMAP4, GIMAP5, GIMAP6, GIMAP7, GIMAP8, GLRX, GNAI2, GNG5, GNLY, GOLGA4, GOLGB1, GPBP1, GPR155, GPR171, GPR183, GPSM3, GRN, GSDMD, GSTK1, GSTO1, GTPBP1, GUK1, GYPC, GZMA, H1-10, H2AC6, H2AZ1, H3-3B, HELB, HELZ2, HERC5, HERC6, HERPUD2, HIF1A, HLA-A, HLA-B, HLA-C, HLA-DPA1, HLA-DRA, HLA-DRB1, HLA-E, HLA-F, HM13, HMGN2, HNRNPA2B1, HNRNPA3, HNRNPC, HNRNPD, HNRNPDL, HNRNPF, HNRNPU, HSH2D, HSP90AA1, HSP90AB1, HSPA5, HSPA8, HSPD1, HSPE1, HSPH1, ICAM2, IDH2, IDI1, IDO1, IFI16, IFI27, IFI30, IFI35, IFI44, IFI44L, IFI6, IFIH1, IFIT1, IFIT2, IFIT3, IFIT5, IFITM1, IFITM2, IFITM3, IK, IL1RN, IL32, IL6ST, IL7R, IPCEF1, IRF2, IRF7, IRF9, ISG15, ISG20, ITGA4, ITM2B, JADE2, JAK1, JAK2, JMJD1C, JUND, KDM5A, KDM6A, KIAA0040, KLF6, KMT2E, KPNB1, LAG3, LAMP3, LAP3, LARP7, LDHA, LDLR, LEPROTL1, LGALS3BP, LGALS8, LGALS9, LIMD2, LIMS1, LNPEP, LPIN2, LRP10, LRRC75A, LRRFIP1, LRRN3, LSM8, LY6E, LYSMD2, M6PR, MAF, MANF, MAP3K1, MARCKS, MAT2B, MCL1, MCTS1, MDK, ME2, METTL4, MIA3, MIER1, MIS18BP1, MKRN1, MLKL, MOB1A, MORC3, MOV10, MRFAP1, MRPL17, MRPL20, MRPL42, MRPS18B, MRPS18C, MRPS33, MSL3, MSMO1, MSN, MT-ATP6, MT-ATP8, MT-CYB, MT-ND3, MT-ND4, MT-ND5, MT1X, MT2A, MTPN, MVP, MX1, MX2, MYC, MYCBP2, MYD88, MYDGF, MYL12A, MYL12B, MZT2B, N4BP1, N4BP2L2, NACA, NAGK, NAMPT, NAPA, NASP, NBDY, NBN, NCOA3, NCOA7, NCOR2, NDUFA9, NDUFB2, NDUFB4, NDUFV2, NEURL3, NEXN, NFE2L2, NINJ1, NMI, NOL7, NOP53, NOP56, NPC2, NR3C1, NRBF2, NRBP1, NRDC, NSD3, NT5C3A, NUB1, NUCLEOLIN, NUDC, NUFIP2, OAS1, OAS2, OAS3, OASL, ODF2L, OGFR, OPTN, ORMDL2, P2RY10, PABPC1, PAG1, PALM2AKAP2, PARP10, PARP11, PARP12, PARP14, PARP8, PARP9, PCBP1, PCGF5, PDCD10, PDIA3, PDIA6, PFDN2, PFDN5, PGAP1, PHF11, PHPT1, PI4K2B, PLA2G7, PLAAT4, PLAC8, PLSCR1, PMAIP1, PML, PNPT1, PNRC2, POMP, PPIB, PPM1K, PPP1CC, PPP2R2A, PPP2R5C, PRDX1, PRDX4, PRKAG2, PRKD2, PRPF40A, PRR13, PRR5, PRRC2C, PSMA2, PSMA3, PSMA4, PSMA5, PSMA6, PSMA7, PSMB10, PSMB8, PSMB9, PSMD7, PSME2, PTGES3, PTMA, PTMS, PTPN1, PYHIN1, QKI, RAB10, RAB29, RAB3GAP1, RAB8A, RACK1, RAD23A, RALB, RALY, RAN, RANGAP1, RASGRP3, RBBP6, RBCK1, RBM43, RBM8A, RBX1, RESF1, RFC1, RFLNB, RGCC, RGS1, RHEB, RICTOR, RIF1, RIGI, RIPOR2, RNASEH2C, RNASET2, RNF149, RNF181, RNF213, ROCK1, RPF1, RPL10, RPL10A, RPL11, RPL13, RPL13A, RPL15, RPL17, RPL18, RPL18A, RPL19, RPL21, RPL22, RPL23, RPL23A, RPL24, RPL26, RPL27, RPL27A, RPL29, RPL3, RPL30, RPL31, RPL32, RPL34, RPL35, RPL35A, RPL36, RPL36A, RPL36AL, RPL37, RPL37A, RPL38, RPL39, RPL4, RPL41, RPL5, RPL6, RPL7, RPL7A, RPL8, RPL9, RPLP0, RPLP1, RPLP2, RPS10, RPS11, RPS12, RPS13, RPS14, RPS15A, RPS16, RPS17, RPS18, RPS19, RPS19BP1, RPS2, RPS20, RPS21, RPS23, RPS25, RPS26, RPS27, RPS27A, RPS28, RPS29, RPS3, RPS3A, RPS4X, RPS4Y1, RPS5, RPS6, RPS6KA5, RPS7, RPS8, RPS9, RPSA, RRP7A, RSAD2, RSF1, RSRP1, RTKN2, RTP4, S100A11, S100A6, SAMD9, SAMD9L, SAMHD1, SAMSN1, SAP18, SARAF, SAT1, SATB1, SCAF11, SCAND1, SCARB2, SCLT1, SCML4, SDHB, SEC61G, SELENOK, SELL, SEM1, SEPTIN1, SERBP1, SERINC1, SERPINB1, SETX, SF3B2, SF3B6, SGK3, SH3BGRL, SH3GLB1, SHFL, SHISA5, SLAMF6, SLAMF7, SLC25A28, SLC25A6, SLC38A2, SLC38A5, SLC3A2, SLFN12L, SLFN5, SLTM, SLU7, SMARCA5, SMC1A, SMCHD1, SMG7, SNRPB, SNRPB2, SNRPD1, SNRPG, SNU13, SNW1, SNX10, SNX6, SOCS1, SOD2, SON, SP100, SP110, SP140, SP140L, SPATA13, SPATS2L, SPCS2, SPCS3, SPOP, SPPL2A, SPTLC2, SQLE, SQOR, SRGN, SRP19, SRRM2, SRSF3, SRSF7, SSB, STAG2, STAT1, STAT2, STAT6, STAU1, STK4, STOM, STX16, STX17, SUB1, SUMO2, SUPT4H1, SUSD3, SYNE2, SZRD1, TAF10, TAF1D, TAGAP, TANK, TAP1, TAP2, TAPBP, TARBP1, TBC1D1, TDRD7, TENT5A, TERF2IP, TESPA1, TGM1, THOC2, THRAP3, TIA1, TLE4, TMA7, TMBIM4, TMBIM6, TMED9, TMEM123, TMEM126B, TMEM140, TMEM170A, TMEM179B, TMEM256, TMEM50A, TMEM59, TMSB10, TMSB4X, TMX1, TNFAIP8, TNFSF10, TNFSF13B, TNK2, TOMM7, TOP1, TPM3, TPR, TPT1, TRADD, TRAFD1, TRAM1, TRANK1, TRAT1, TRIM14, TRIM21, TRIM22, TRIM25, TRIM26, TRIM38, TRIM44, TRIM5, TRIM56, TRIM69, TUBA1B, TUBA1C, TUBB4B, TXN, TXNIP, TYMP, TYROBP, UBA52, UBALD2, UBB, UBC, UBE2B, UBE2D3, UBE2L3, UBE2L6, UBQLN2, UBR2, UNC93B1, UQCRB, USP15, USP18, USP25, UTRN, UVRAG, UXT, VAMP5, VAMP8, VIM, WARS1, WASF2, WDFY1, WIPF1, XAF1, XPO1, XRN1, YEATS2, YWHAB, ZBP1, ZC3H15, ZC3HAV1, ZCCHC2, ZFP36L2, ZNF107, ZNFX1

Column: mmc3.xlsx-IFNdataset_36hvs0h-36h_vs_0h_1
Genes (621): ABRACL, ADAR, AFF1, AHNAK, AIDA, AIM2, ALKBH7, ALOX5AP, ANKFY1, ANKIB1, ANKRD12, ANXA1, ANXA5, APOBEC3A, APOL1, APOL2, APOL3, APOL6, ARAP2, ARHGEF3, ARID4B, ARLN, ARPC5, ATF4, ATG12, ATOX1, ATP6V0E1, AZI2, B2M, B3GNT2, BAG1, BAZ1A, BBX, BCL2A1, BCL2L14, BDP1, BRD2, BRD7, BST2, BTG1, BTN3A2, BTN3A3, BUD31, C11orf58, C12orf57, C12orf75, C1GALT1, C21orf91, C6orf62, CALHM6, CALR, CAPN2, CAPZA1, CARD16, CASP1, CASP4, CAST, CCDC146, CCDC85B, CCL19, CCL2, CCL3, CCL8, CCND3, CCR7, CCSER2, CD164, CD2, CD2AP, CD37, CD38, CD47, CD48, CD52, CD53, CD68, CD69, CD74, CD83, CD8A, CEBPZ, CFL1, CFLAR, CHD2, CHMP5, CHST12, CHURC1, CIRSR, CLDND1, CLEC2B, CLEC2D, CMPK2, CMTR1, CNBP, CNDP2, CNP, CNPY3, CNTRL, COA6, COMMD6, COX14, COX17, COX4I1, COX5A, COX6A1, COXFA4L3, CREBRF, CREM, CSTB, CTSB, CTSC, CTSD, CTSL, CTSS, CTSZ, CXCL10, CXCL11, CXCL8, CXCL9, CYCS, CYP51A1, CYTH1, DAPP1, DBI, DCK, DDHD1, DDX21, DDX5, DDX60, DDX60L, DEK, DERL1, DGLUCY, DHX36, DHX58, DNAJA1, DOP1A, DRAP1, DTX3L, DYNLT1, ECE1, EEF1A1, EEF1B2, EEF1D, EEF1G, EEF2, EHD4, EIF1, EIF2AK2, EIF3F, EIF3K, EIF3L, EIF4A2, EIF4B, EIF4E3, EIF5B, ELF1, EMP3, EPSTI1, ERAP2, ERH, ETV6, ETV7, EVL, FABP5, FAS, FBL, FBXO6, FCER1G, FCHSD2, FGFBP2, FKBP11, FKBP5, FMR1, FNDC3A, FYB1, FYTTD1, GADD45B, GBP1, GBP3, GBP4, GBP5, GCC2, GIMAP1, GIMAP2, GIMAP4, GIMAP5, GIMAP6, GIMAP7, GIMAP8, GLRX, GNG5, GNLY, GPBP1, GPR155, GPR171, GSDMD, GSTK1, GTPBP1, GYPC, GZMA, GZMB, H1-10, H2AC6, H3-3B, HCST, HELB, HELZ2, HERC5, HERC6, HERPUD2, HLA-A, HLA-B, HLA-C, HLA-DPA1, HLA-DRA, HLA-DRB1, HLA-E, HLA-F, HM13, HMGN1, HMGN2, HNRNPA2B1, HNRNPDL, HNRNPF, HOPX, HSH2D, HSP90AA1, HSP90AB1, HSPA5, HSPA8, ICAM2, IDO1, IFI16, IFI27, IFI30, IFI35, IFI44, IFI44L, IFI6, IFIH1, IFIT1, IFIT2, IFIT3, IFIT5, IFITM1, IFITM2, IFITM3, IKZF3, IL1RN, IL7R, IPCEF1, IRF2, IRF7, IRF9, ISG15, ISG20, ITGA4, ITGB2, ITM2B, JADE2, JAK2, JMJD1C, JUND, KIAA0040, KLF6, KMT2E, KPNB1, LAG3, LAMP3, LAP3, LARP7, LGALS3BP, LGALS9, LIMD2, LNPEP, LPIN2, LRRFIP1, LRRN3, LSM8, LY6E, LYSMD2, MARCKS, MCL1, MCOLN2, ME2, MIA3, MIER1, MKRN1, MOB1A, MORC3, MOV10, MRPL17, MRPS18B, MRPS18C, MSN, MT-ATP6, MT-CYB, MT-ND2, MT-ND3, MT-ND4, MT-ND4L, MT-ND5, MT1F, MT1X, MT2A, MVP, MX1, MX2, MYC, MYCBP2, MYD88, MYL12A, MZT2B, N4BP1, NACA, NAPA, NASP, NBDY, NCOA3, NCOR2, NDUFB2, NDUFV2, NEXN, NIPBL, NMI, NOP53, NPC2, NRBF2, NSD3, NT5C3A, NUB1, NUCLEOLIN, OAS1, OAS2, OAS3, OASL, ODF2L, OGFR, OPTN, PABPC1, PALM2AKAP2, PARP10, PARP11, PARP12, PARP14, PARP8, PARP9, PATL2, PCBP1, PCGF5, PDE3B, PDIA3, PFDN5, PGAP1, PHF11, PHPT1, PI4K2B, PLA2G7, PLAAT4, PLAC8, PLSCR1, PML, PNPT1, PNRC2, POMP, PPIB, PPM1K, PPP1CC, PPP1R14B, PPP2R2A, PRF1, PRKAG2, PRKD2, PRMT2, PRPF40A, PRR13, PRR5, PRRC2C, PSMA2, PSMA3, PSMA4, PSMA5, PSMA6, PSMA7, PSMB10, PSMB8, PSMB9, PSME1, PSME2, PTMS, PYHIN1, QKI, RAB29, RAB8A, RACK1, RALY, RASGEF1B, RASGRP3, RBCK1, RBM43, RBX1, RESF1, RFC1, RGS1, RIF1, RIGI, RIPOR2, RNASEH2C, RNF181, RNF213, RPL10, RPL10A, RPL11, RPL13, RPL13A, RPL15, RPL17, RPL18, RPL18A, RPL19, RPL21, RPL22, RPL23, RPL23A, RPL26, RPL27, RPL27A, RPL29, RPL3, RPL30, RPL31, RPL32, RPL34, RPL35, RPL35A, RPL36A, RPL37, RPL37A, RPL38, RPL39, RPL4, RPL41, RPL5, RPL6, RPL7, RPL7A, RPL8, RPL9, RPLP0, RPLP1, RPLP2, RPS10, RPS11, RPS12, RPS13, RPS14, RPS15A, RPS16, RPS17, RPS18, RPS19, RPS2, RPS20, RPS21, RPS23, RPS25, RPS26, RPS27, RPS27A, RPS28, RPS3, RPS3A, RPS4X, RPS4Y1, RPS5, RPS6, RPS6KA5, RPS7, RPS8, RPS9, RPSA, RSAD2, RSF1, RTP4, S100A11, S100A4, S100A6, SAMD9, SAMD9L, SAMHD1, SARAF, SAT1, SATB1, SCAF11, SCARB2, SCLT1, SCML4, SELL, SERBP1, SERPINB1, SETX, SGK3, SH3BGRL, SHFL, SHISA5, SLAMF7, SLC25A28, SLC25A6, SLC38A2, SLC38A5, SLC3A2, SLFN12L, SLFN13, SLFN5, SLTM, SMCHD1, SMG7, SNRPG, SNX10, SNX6, SOBP, SOCS1, SOD2, SP100, SP110, SP140, SPATA13, SPATS2L, SPTLC2, SQOR, SRRM2, SRSF7, STAT1, STAT2, STAU1, STOM, STX16, STX17, SUB1, TAF1D, TAGAP, TANK, TAP1, TAP2, TARBP1, TBC1D1, TDRD7, TENT5A, TESPA1, TIA1, TIGIT, TMA7, TMBIM6, TMEM123, TMEM126B, TMEM140, TMEM179B, TMEM50A, TMEM59, TMSB10, TMSB4X, TMX1, TNFAIP8, TNFSF10, TNFSF13B, TNK2, TOMM7, TOP1, TPM3, TPT1, TRADD, TRAFD1, TRANK1, TRIM14, TRIM21, TRIM22, TRIM25, TRIM26, TRIM38, TRIM44, TRIM5, TRIM56, TRIM69, TUBA1B, TUBA1C, TXN, TXNIP, TYMP, TYROBP, UBA52, UBALD2, UBB, UBC, UBE2D3, UBE2L3, UBE2L6, UBQLN2, UQCRB, USP15, USP18, USP25, UTRN, UXT, VAMP5, VAMP8, VIM, WARS1, WIPF1, XAF1, XIAP, XPO1, XRN1, YEATS2, ZBP1, ZC3H15, ZC3HAV1, ZCCHC2, ZNF107, ZNFX1, ZNRF2

Column: mmc3.xlsx-IFNdataset_36hvs0h-36h_vs_0h_2
Genes (567): ADAR, AFF1, AHNAK, AIDA, AIM2, ALOX5AP, ANKFY1, ANKIB1, ANXA5, APOBEC3A, APOL1, APOL2, APOL3, APOL6, ARHGDIB, ARHGEF3, ARID4B, ARL6IP5, ARLN, ATOX1, AZI2, BACC1, BAG1, BAZ1A, BCL2L14, BRD2, BST2, BTN3A2, BUD31, C12orf57, C12orf75, C1GALT1, C1orf21, C1orf56, C21orf91, C6orf62, CALHM6, CALR, CAPN2, CARD16, CASP1, CASP4, CAST, CCDC146, CCDC85B, CCL2, CCL4, CCL8, CCND3, CCR1, CCR5, CCR7, CD164, CD27, CD2AP, CD38, CD47, CD48, CD52, CD53, CD68, CD7, CD83, CDKN2D, CEBPD, CFLAR, CHD2, CHMP5, CHST12, CHURC1, CIMAP1B, CIRSR, CLEC2D, CMPK2, CMTR1, CNDP2, CNP, CNTRL, COMMD6, COX4I1, COX5A, COXFA4L3, CREBRF, CRIP1, CTSB, CTSD, CTSL, CTSS, CTSW, CXCL10, CXCL11, CXCL9, CXCR3, CXCR4, CYCS, CYP51A1, DCK, DDHD1, DDX21, DDX60, DDX60L, DEGS1, DGLUCY, DHX58, DNAJA1, DNMT1, DNPH1, DOP1A, DRAP1, DTX3L, DYNLT1, ECE1, EEF1A1, EEF1B2, EEF1D, EEF1G, EEF2, EHD4, EIF1, EIF2AK2, EIF2S3, EIF3F, EIF3K, EIF3L, EIF4A1, EIF4B, EIF4E3, EIF5, ELF1, ENDOD1, EPSTI1, ERP29, ETV7, FAS, FASLG, FBL, FBXO6, FCGR3A, FCHSD2, FGFBP2, FMR1, FUT7, FXYD5, GALM, GBP1, GBP2, GBP3, GBP4, GBP5, GCH1, GIMAP1, GIMAP4, GIMAP5, GIMAP6, GIMAP7, GNG5, GNLY, GPBP1, GPR155, GPX4, GSDMD, GTPBP1, GYPC, GZMA, GZMB, GZMH, H1-10, H2AC6, H3-3B, HCST, HELB, HELZ2, HERC5, HERC6, HERPUD2, HIF1A, HINT1, HLA-A, HLA-B, HLA-C, HLA-DPA1, HLA-DRA, HLA-DRB1, HLA-E, HM13, HMGN2, HNRNPC, HNRNPDL, HNRNPF, HNRNPH1, HOPX, HSH2D, HSP90AA1, HSPA5, HSPA8, ID2, IDH2, IDO1, IFI16, IFI27, IFI30, IFI35, IFI44, IFI44L, IFI6, IFIH1, IFIT1, IFIT2, IFIT3, IFIT5, IFITM1, IFITM2, IFITM3, IFNG, IKZF3, IL15RA, IL18R1, IL18RAP, IL1RN, IL4I1, IL7R, IPCEF1, IRF2, IRF7, IRF9, ISG15, ISG20, ITM2B, ITM2C, JAK2, JMJD1C, KIAA0040, KLF6, KLRB1, KLRD1, KMT2E, KPNB1, KRT10, LAG3, LAMP3, LAP3, LARP7, LDLR, LGALS3BP, LGALS9, LIME1, LMO4, LNPEP, LPIN2, LTB, LY6E, LYSMD2, LYZ, MACF1, MARCKS, MATK, MCL1, MCOLN2, ME2, MIER1, MIF, MKRN1, MLLT6, MOB1A, MORC3, MOV10, MRPS18C, MT-ATP6, MT-ATP8, MT-CO2, MT-CO3, MT-CYB, MT-ND2, MT-ND3, MT-ND4, MT-ND4L, MT-ND5, MT1E, MT1X, MT2A, MX1, MX2, MYD88, MYL12A, MZT2B, N4BP1, NACA, NAPA, NASP, NCOA2, NCOA3, NCOR2, NEXN, NFE2L2, NFKBIA, NMI, NMT1, NOP53, NPC2, NT5C3A, NUB1, OAS1, OAS2, OAS3, OASL, ODF2L, OGFR, P2RX5, PALM2AKAP2, PARP10, PARP11, PARP12, PARP14, PARP8, PARP9, PATL2, PAXX, PCGF5, PDCD4, PDIA3, PFDN5, PGAP1, PHF11, PI4K2B, PIK3AP1, PLAAT4, PLAC8, PLEK, PLSCR1, PML, PNPT1, POLR2L, POMP, PPM1K, PPP1CC, PPP1R14B, PRDX2, PRF1, PRKD2, PRKDC, PRPF40A, PRR13, PRR5, PSMA2, PSMA3, PSMA4, PSMA6, PSMB10, PSMB2, PSMB8, PSMB9, PSME2, PTMS, PTPN1, PTPN2, QKI, RAB29, RAB5IF, RAB8A, RACK1, RALY, RASGRP3, RBBP6, RBCK1, RBL2, RBM43, RBX1, RESF1, RFLNB, RGCC, RGS1, RHEB, RIGI, RNF181, RNF213, RORA, RPL10, RPL10A, RPL11, RPL13, RPL13A, RPL14, RPL15, RPL17, RPL18, RPL18A, RPL19, RPL21, RPL22, RPL23, RPL23A, RPL24, RPL26, RPL27, RPL27A, RPL29, RPL3, RPL30, RPL31, RPL32, RPL34, RPL35, RPL35A, RPL36A, RPL37, RPL37A, RPL39, RPL4, RPL41, RPL5, RPL6, RPL7, RPL7A, RPL8, RPL9, RPLP0, RPLP1, RPLP2, RPS10, RPS11, RPS12, RPS13, RPS14, RPS15A, RPS16, RPS17, RPS18, RPS19, RPS2, RPS20, RPS21, RPS23, RPS25, RPS27, RPS27A, RPS28, RPS3, RPS3A, RPS4X, RPS4Y1, RPS5, RPS6, RPS7, RPS8, RPS9, RPSA, RSAD2, RTP4, S100A11, S100A4, SAMD3, SAMD9, SAMD9L, SAMHD1, SAT1, SATB1, SBK1, SCARB2, SCLT1, SCO2, SELL, SERPINB1, SETX, SH3BGRL3, SH3GLB1, SHFL, SHISA5, SLAMF7, SLC25A6, SLC38A5, SLC3A2, SLFN12L, SLFN13, SLFN5, SLTM, SMCHD1, SNRPB, SNRPD2, SNX10, SNX6, SOCS1, SOD2, SORL1, SP100, SP110, SP140, SP140L, SPATA13, SPATS2L, SPOCK2, SPTLC2, SQOR, STAT1, STAT2, STOM, STX16, SYTL2, TAGAP, TANK, TAP1, TAP2, TBC1D1, TDRD7, TENT5A, TLR3, TMA7, TMED9, TMEM123, TMEM140, TMEM170A, TMSB10, TNFAIP8, TNFSF10, TNFSF13B, TNK2, TOMM7, TOP1, TPM4, TPT1, TRADD, TRAFD1, TRANK1, TRAT1, TRIM14, TRIM21, TRIM22, TRIM25, TRIM26, TRIM38, TRIM44, TRIM5, TRIM56, TTC3, TUBA1C, TUT7, TXN, TXNIP, TYMP, UBA52, UBALD2, UBC, UBE2L3, UBE2L6, UBQLN2, UBR2, UNC93B1, UQCRB, USP15, USP18, UTRN, UXT, VAMP5, VPS37B, WARS1, WDFY1, WIPF1, XAF1, XIAP, XPO1, XRN1, YPEL3, ZBP1, ZC3HAV1, ZCCHC2, ZNF107, ZNFX1, ZNRF2

Column: mmc3.xlsx-IFNdataset_36hvs0h-36h_vs_0h_3
Genes (744): A2M, AAK1, ABHD2, ACAP1, ACTB, ADAR, ADNP, ADPGK, ADRB2, AGO2, AHNAK, AIDA, ALOX5AP, ANKFY1, ANKIB1, ANP32A, ANXA1, ANXA2, ANXA4, ANXA5, AOAH, APEX1, APOBEC3A, APOL1, APOL2, APOL6, APRT, ARHGAP26, ARHGAP9, ARHGDIB, ARHGEF3, ARHGEF9, ARID5B, ARL6IP5, ARLN, ATF3, ATM, ATOX1, ATP10A, ATP1B3, ATP2B4, ATP5ME, ATP6V0E1, ATP8A1, AUTS2, AZI2, B2M, B4GALT1, B4GALT5, BAG1, BASP1, BAZ1A, BPGM, BRD2, BST2, BTG2, BUD31, C12orf57, C12orf75, C1GALT1, C1orf162, C1orf56, C3AR1, CALHM6, CALR, CAPN12, CAPN2, CARD16, CASP1, CASP10, CASP4, CBR4, CCDC146, CCDC85B, CCL19, CCL2, CCL3, CCL4L2, CCL5, CCL8, CCND3, CCPG1, CCR1, CCR7, CD164, CD226, CD274, CD2AP, CD2BP2, CD300A, CD38, CD3E, CD47, CD48, CD52, CD68, CD7, CD74, CD83, CDC42EP3, CDC42SE2, CDKN2D, CEBPD, CEMIP2, CEP78, CERK, CFLAR, CGAS, CHD3, CHD9, CHMP5, CHORDC1, CHST12, CIMAP1B, CIRSR, CKLF, CLEC2B, CLEC2D, CMC1, CMPK2, CMTR1, CNDP2, CNOT6L, CNP, COA1, CORO1A, COTL1, COX4I1, COX7C, COXFA4L3, CREG1, CREM, CSNK1G3, CST7, CSTB, CTSB, CTSC, CTSL, CTSS, CTSW, CTSZ, CX3CR1, CXCL10, CXCL11, CXCL8, CXCL9, CXCR4, CXXC5, CYCS, DCK, DDIT3, DDX60, DDX60L, DHRS3, DHRS7, DHX58, DIAPH1, DNAJA1, DNPH1, DOP1A, DRAP1, DTHD1, DTX3L, DUSP2, DUSP5, DYNLT1, DYRK2, ECE1, EEF1A1, EEF1B2, EEF1D, EEF1G, EEF2, EFHD2, EHD4, EIF2AK2, EIF2S3, EIF3F, EIF3K, EIF4B, ELF1, ENDOD1, EPB41, EPSTI1, ERICH3, ERP44, ETS1, ETV7, EVI2A, EVI2B, F2R, FABP5, FAS, FASLG, FAU, FBXO6, FCER1G, FCGR3A, FCRL3, FCRL6, FGFBP2, FKBP5, FMNL3, FNBP1, FOXP1, FRMD3, FTH1, FTL, FYB1, GADD45B, GALNT11, GATA3, GBP1, GBP2, GBP3, GBP4, GBP5, GCH1, GIMAP4, GIMAP7, GLIPR1, GLIPR2, GLRX, GLUL, GMFG, GNG5, GOLGA8R, GPBP1, GPR155, GPR65, GPR68, GPRIN3, GRN, GTF2I, GTPBP1, GYPC, GZMA, GZMB, GZMK, H1-10, H2AC6, H3-3A, H3-3B, HAPLN3, HAVCR2, HCST, HELB, HELZ2, HERC1, HERC5, HERC6, HINT1, HIPK2, HLA-A, HLA-B, HLA-C, HLA-DPA1, HLA-DQA1, HLA-DRA, HLA-DRB1, HLA-E, HLA-F, HM13, HNRNPF, HNRNPH1, HOPX, HP1BP3, HSBP1, HSH2D, HSP90AA1, HSPA5, HSPA8, ICAM2, IDO1, IFI16, IFI27, IFI30, IFI35, IFI44, IFI44L, IFI6, IFIH1, IFIT1, IFIT2, IFIT3, IFIT5, IFITM1, IFITM2, IFITM3, IFNG, IKZF1, IL12RB2, IL15RA, IL16, IL1RN, IL2RB, IL32, IL7R, IPCEF1, IQGAP1, IRF2, IRF7, IRF9, ISG15, ISG20, ITGA4, ITGB1, ITGB2, ITM2B, IVNS1ABP, JAK2, KAT6B, KDM5B, KDM6A, KIAA0040, KIAA0586, KLF6, KLHDC7B, KLRB1, KLRC1, KLRC2, KLRC3, KLRC4, KLRG1, KLRK1, KPNB1, L3HYPDH, LAG3, LAIR1, LAMP3, LAP3, LBH, LBR, LCK, LFNG, LGALS1, LGALS9, LMO4, LPGAT1, LPIN2, LRRFIP1, LTB, LY6E, LYAR, LYN, LYST, LYZ, MACF1, MANF, MAPK1, MARCKS, MATK, MBNL2, MBP, MCL1, MCTP2, METRNL, MIER1, MIF, MKRN1, MLKL, MLLT6, MOB1A, MORC3, MOV10, MPHOSPH9, MT-ATP6, MT-ATP8, MT-CO1, MT-CO2, MT-CO3, MT-CYB, MT-ND2, MT-ND3, MT-ND4, MT-ND4L, MT-ND5, MT-ND6, MT2A, MX1, MX2, MXD1, MXD4, MYBL1, MYD88, MYH9, MYL12A, MZT2B, N4BP1, NACA, NADK, NAMPT, NAPA, NASP, NCAM1, NCF1, NCOA3, NEURL3, NEXN, NFE2L2, NFIL3, NHERF1, NINJ1, NKG7, NLRC3, NMI, NOP53, NPC2, NRBF2, NT5C3A, NUB1, NUCB1, OAS1, OAS2, OAS3, OASL, ODF2L, OGFR, OGT, OPTN, PALM2AKAP2, PARP10, PARP11, PARP12, PARP14, PARP9, PATL2, PAXX, PCGF5, PCID2, PDCD4, PDE7A, PDIA3, PDIA6, PFDN5, PFN1, PHF11, PHF20, PI4K2B, PIK3AP1, PIK3IP1, PIK3R1, PIP4K2A, PLA2G7, PLAAT4, PLAC8, PLCG2, PLEKHA1, PLSCR1, PMAIP1, PML, PNPT1, POLR2L, POMP, POU2F2, PPIA, PPM1K, PPP1R14B, PPP2R2A, PPP3CA, PRF1, PRKACB, PRKAR1A, PRKDC, PRPF40A, PRPF8, PRR13, PRR5, PRR5L, PSMA2, PSMA3, PSMA4, PSMA5, PSMA6, PSMB8, PSMB9, PSMD7, PSME2, PSME4, PTGDR, PTMS, PTPN2, PTPN6, PTPRC, QKI, RAB11FIP1, RAB29, RAB37, RAB5IF, RAB8A, RABGAP1L, RACK1, RALB, RAPGEF6, RASGRP1, RASGRP3, RBCK1, RBL2, RBX1, RFTN1, RHEB, RIGI, RIPOR2, RNF125, RNF213, RNF44, RPAP2, RPL10, RPL10A, RPL11, RPL13, RPL13A, RPL14, RPL15, RPL17, RPL18, RPL18A, RPL19, RPL21, RPL22, RPL23, RPL23A, RPL24, RPL26, RPL27, RPL27A, RPL29, RPL3, RPL30, RPL31, RPL32, RPL34, RPL35, RPL35A, RPL36, RPL36A, RPL37, RPL37A, RPL38, RPL39, RPL4, RPL41, RPL5, RPL6, RPL7, RPL7A, RPL8, RPL9, RPLP0, RPLP1, RPLP2, RPS10, RPS11, RPS12, RPS13, RPS14, RPS15A, RPS16, RPS17, RPS18, RPS19, RPS2, RPS21, RPS23, RPS24, RPS25, RPS26, RPS27, RPS27A, RPS28, RPS3, RPS3A, RPS4X, RPS4Y1, RPS5, RPS6, RPS6KA3, RPS7, RPS8, RPS9, RPSA, RSAD2, RTP4, S100A11, S100A4, S100PBP, S1PR1, S1PR5, SACM1L, SAMD9, SAMD9L, SAMHD1, SAMSN1, SAT1, SBK1, SCARB2, SCLT1, SCO2, SELL, SEPTIN1, SEPTIN6, SEPTIN9, SERPINB1, SET, SETX, SH2D1A, SH3BGRL, SH3BP5, SH3GLB1, SHFL, SHISA5, SLAMF7, SLC25A28, SLC25A6, SLC38A1, SLC38A5, SLC3A2, SLFN12, SLFN12L, SLFN5, SMAGP, SMCHD1, SNRPD2, SNX10, SNX6, SOCS1, SOD2, SORL1, SP100, SP110, SP140, SPATS2L, SPOCK2, SPTBN1, SPTLC2, SQOR, SRGAP2, SRGAP2C, STAT1, STAT2, STIM2, STK17A, STK17B, STK4, STOM, STX11, STX16, SUB1, SUN2, SUPT4H1, SZRD1, TAGLN2, TAP1, TAP2, TBC1D1, TBL1XR1, TBX21, TC2N, TDRD7, TENT5A, TFDP2, TGFB1, THEMIS2, TIA1, TIGIT, TIPARP, TLR3, TMA7, TMBIM6, TMC8, TMED9, TMEM120B, TMEM123, TMEM140, TMEM256, TMEM71, TMSB10, TMX1, TMX4, TNFAIP2, TNFAIP6, TNFSF10, TNFSF13B, TNFSF14, TNK2, TNRC6C, TOMM7, TOP1, TOP2B, TRADD, TRAFD1, TRANK1, TRIM14, TRIM21, TRIM22, TRIM25, TRIM26, TRIM38, TRIM5, TRIM56, TTC3, TUBA1B, TUBA1C, TUBB4B, TUT7, TXK, TXN, TXNIP, TYMP, UBA52, UBC, UBE2L3, UBE2L6, UBE2Z, UNC93B1, UQCRB, UQCRH, USF2, USP15, USP18, USP25, USP28, UTRN, UVRAG, UXT, VAMP5, VIM, VMP1, WARS1, WDR11, XAF1, XCL2, XRN1, YEATS2, YPEL3, ZBP1, ZC3HAV1, ZCCHC2, ZFP36L2, ZNF107, ZNF267, ZNF595, ZNFX1, ZNRF2
